Paper: PMC6395377
Gene lists read by software from the paper's tables and supplementary files (Rummagene). Names were converted to human gene symbols, whatever the organism studied; row order is not kept.

Column: fphar-10-00143.nxml--Genes_name
Caption: of β-actin was used as an endogenous control. The primer sequences are shown in **Table 1**  Primers used for RT-qPCRSNHG7LINC01504LINC00189DNMT1DNMT2DNMT3ADNMT3BGALNT1Cyclin D1FAIM2p15p16MDR1MRP7LRPBCRPTRAG3
Genes (9): ABCG2, CSAG2, DNMT1, DNMT3A, DNMT3B, FAIM2, GALNT1, MRPL28, TRDMT1
